Paper: PMC8157691
Gene lists read by software from the paper's tables and supplementary files (Rummagene). Names were converted to human gene symbols, whatever the organism studied; row order is not kept.

Column: 12885_2021_Article_8263.nxml--Gene
Caption: Among the **1**  List of Irish MMR mutations recorded in carriersMLH1MSH2PMS2MSH6EPCAM
Genes (5): EPCAM MLH1 MSH2 MSH6 PMS2
